Gene lists read by software from the paper's tables and supplementary files (Rummagene). Names were converted to human gene symbols, whatever the organism studied; row order is not kept.

Genes (106): MYCN, EZH2, TOP2A, TCF7L2, BMPR1B, RARB, FANCD2, MUC1, HMGCR, EZR, KCNMA1, FGFR1, VDR, PXN, EGFR, FHL2, KIT, EYA4, DMXL1, FGFR2, AR, APOE, SLIT2, IMMP2L, ECT2, NOTCH3, IL1R1, LDLR, MAP4, CTNNA1, TNC, ANXA1, IL6ST, F3, HINT1, ELN, GADD45A, PROM1, RACGAP1, SCD, IGFBP5, AURKA, GREB1, ICA1, TRPS1, LDHA, NOTCH1, S100A4, CDKN1C, ACAA2, ITGAV, TGFBR3, PSMD4, TTK, MCAM, STAT3, FASN, MYC, ERBB3, GSTM2, MYH10, STIP1, TGFA, DCDC2, SRSF6, CPT1A, CLDN7, PDCD4, IKBKB, MLF1, AGR2, MKI67, DLGAP1, BCAM, FN1, RBP1, MDK, HTT, UGDH, B4GALT5, MELTF, TPM2, BMPR2, TAGLN, TUBA1A, CXCL16, PRDM2, GTF2A1, B4GALNT1, HMGA1, IGF2R, CCNA2, LETMD1, PAX8, KPNA2, ABCC1, HUWE1, NCOA3, BRCA1, EIF2AK3, DEPDC1, PRRC2A, JAG1, SLC22A5, MBP, SRSF5
Column: pone.0068907.s008.xls-Sheet0-Table_S4_Biomarkers_related_to_reproductive_system_diseases_or_endocrine_system_disorders_among_E2_and_P4_significant_genes_in_Ishikawa_cell_line
Caption: Ishikawa cells 3 h and 12 h after E2, P4, and respective modulator treatments (**Table S4**)  Biomarkers related to reproductive system diseases or endocrine system disorders among E2 and P4 significant genes in Ishikawa cell line.(XLS)  Click here for additional data file

Genes (1521): FAM47E, NEIL1, ST8SIA4, ULK3, MZF1, SH3YL1, PCED1A, FGF18, KIT, LENG9, ARFGEF2, FCSK, MEOX1, CPD, NME4, KCNQ1, CCNL2, KDM5B, PATJ, SETBP1, NQO2, LUC7L3, BCL9L, HMGN3, NUP107, ULK1, CCNG2, TSPAN13, SPATA33, BIRC6, MMP25, WHRN, BLOC1S6, PLEKHB1, SLC6A20, FLNA, ABCB10, LMNTD2, CRISPLD1, PHTF2, CERS5, CDK2AP2, ETV1, GATM, PARP4, LGR5, TESMIN, ATG7, AGBL5, PXDN, EIF2AK3, SCUBE2, AKAP9, TRIM7, CBFA2T3, CHN2, GSDMB, PXN, CCDC85C, ID4, LMBRD2, IPO13, EFHC1, SH3BP5, NAT9, ARHGEF25, OTUD6B, PHIP, ALKBH6, PRICKLE1, SNRPF, SKIL, SLC6A6, USP9X, SLC37A4, UFD1, RPL41, PIP5KL1, MCCD1, CSNK1G2, WDR73, RPL17, SLC9A7, IFITM3, USP36, FAM219B, SPTBN1, HOOK3, TMEM39A, COL7A1, USP14, TPM2, KCTD17, MYRF, HEMK1, AHCTF1, IGF2BP2, NFATC4, DKKL1, DVL1, FMNL1, LDLR, OPA1, OLFM1, RC3H2, CNBP, WNK2, SREBF2, CPM, STAG1, CFAP91, SIRAL2, H2AZ1, FAM177A1, ABCB9, GAREM2, GULP1, PARP3, DIP2B, ABHD11, NEMP1, RELL2, GUSB, NAPEPLD, RAB27B, TMSB4X, ZMIZ1, SEC24A, PLEKHG1, ZMYND8, IRF5, EP300, DCP2, NETO2, SLC25A27, DDI2, KIFC1, ZNF460, NOXA1, CYB561, MYH14, LPP, CSNK1E, PCDH9, MALT1, TLE2, NPNT, ZC3HAV1, CCDC125, CCL28, MBNL3, CFAP45, FBXL17, MAPK11, MFAP3L, ZNF185, ZNF10, ISYNA1, MED13L, R3HDM2, CELSR2, SPEF2, CRLF1, LIMK2, YME1L1, NCALD, PLEKHG4, UNC93A, ABLIM1, WNK1, FBXL15, H2BC11, ARID3A, ANK3, JAK3, ACACA, ARID1A, DNM1, CEP192, BICDL1, PAPOLA, TACC3, FBXO30, SYTL1, MYO7A, SNAPC4, GFI1, HDAC10, LMNB1, AHRR, FN1, PI4KA, SLC39A13, TTF2, SERPINF1, GPR153, ZNF681, WASHC4, POLR2A, MED1, CBS, MYH10, COBL, ZDHHC8, ZNF106, PXK, JAG1, MAT2A, FLOT2, NUP205, GRIP1, MAPK8IP3, ZNF26, ATP2C2, HECTD1, GLG1, ASXL2, SIPA1L3, MAL, NEXMIF, PTPRK, VAMP4, PAX8, PACSIN1, NEK2, NDUFA11, SRSF3, PRODH, INTS2, RPRD2, VRK1, LRATD2, ZNF423, SORBS3, ADGRG1, SPEG, UBE2H, CAMK2D, EML4, RBBP7, AMOTL2, SPSB3, MYH9, LETMD1, KMT2A, NCAPD3, SYNGAP1, GNB3, ZMYM3, SALL2, MYCN, KIAA1217, ARRB1, CTXN1, SPATA20, MBTD1, ATPSCKMT, NSG1, UHRF2, SYNRG, CIP2A, SMC2, PABPC1L, ARL6, EGFR, TCERG1, LARGE2, TAPBPL, REEP2, IARS1, FMR1NB, FXYD3, CTU2, SLC7A5, ADAMTS15, SLC25A32, FBLN7, ZFYVE27, PIGX, DHRS3, NIPBL, LUC7L, SPEN, FAM193B, TIPIN, TMC6, RIMKLB, HEATR5A, NAA16, NUP98, CLK3, ITGB3, ZNF141, SCAMP5, ZNRD2, VAV2, PAN2, ROBO1, NRBP2, LY6E, AFG2A, CDK5RAP3, MYL9, IQUB, ATAD2, PSMD4, DDR1, CDKL2, ASAP3, TCF4, PRR5L, DIP2C, SEMA6A, ZNF607, KIF13B, DIAPH3, SEC16A, RPS16, GPRIN2, ZNF33B, REST, NAXD, DMPK, RFC3, ZMIZ2, MMS22L, CAMSAP3, SLC66A3, FBXL4, BRIP1, ZNF254, TNXB, MAPT, CEP83, ATP8B2, ECEL1, EFHD1, RAB11FIP4, RAP1GAP, FKBP10, DKK3, SMARCC1, CABLES1, ASH1L, MTCL2, SCRN2, CFAP73, SPIN3, TEX9, ESYT1, N4BP2L2, ANO1, SLC12A7, RGL2, INO80B, EFEMP2, ITGB8, NUP160, CLIP2, SASH1, RBM10, SLC26A6, HTRA3, JMJD7-PLA2G4B, FICD, ITSN2, PURB, HMGCR, NPHP1, MAGEA10, ACIN1, PGAP4, HERC2, ZNF517, TSPOAP1, GLB1L2, C1orf21, PYCR1, LYPD6B, AFF1, USP19, DLGAP1, IL17RB, ZNF384, FGFR1, CUL4B, IMMP2L, LHX4, RBP1, BRCA2, TCF7, PRIMA1, JAK1, DXO, RPSA2, COL9A3, AMD1, SATB1, DARS2, NEURL4, GIGYF1, PTPN14, PRKD3, PRRC2C, CELSR1, TEPSIN, UBAP2L, TTK, PTRH1, NDUFA3, WDR27, TGFA, GSKIP, LPAR1, RNF146, SEMA3F, DNAJC13, TOP1MT, CD151, CENPE, MGA, SLC25A36, TMC4, UBR3, QTRT1, ESPN, PAK1IP1, ASNS, SMARCC2, PCM1, LTBP4, MST1, PAXBP1, AR, GLYATL3, LRRTM4, C2CD2L, PAPLN, SLC22A5, TCEA3, B3GALNT1, TMUB2, NUP153, TANC2, CACNB3, H2AZ2, RBM47, VPS13C, HUWE1, P3H3, HDAC9, PPIP5K2, RBM33, PPP2R2C, B4GALNT3, CBX7, BCLAF1, TRPT1, ZNF12, COA7, FBLN2, SLC7A1, PPP1R9A, ZNF83, PLK2, ASPM, ATL2, EXOC7, TAOK1, PRKAR2B, OGFR, FBXW8, LPIN3, TRAIP, IFT80, NOL4L, TICRR, NBEAL2, OGA, GPM6B, CDKN1C, TRPS1, FRMD4B, MINK1, KAZALD1, TNRC6B, MTHFD1L, GPSM2, ZRANB2, DRC1, PRC1, SOX17, BCAS4, HERC1, GLRB, RSRP1, PNPLA3, COL12A1, MICAL1, SLC30A1, IDI1, HTT, SLC16A9, SCMH1, MAPK12, KIF2C, EFEMP1, DYNC2LI1, SLC12A9, SYNGR1, SLC45A4, PDGFA, ARHGEF3, SFT2D2, ABCC4, FGD1, CYBRD1, CREBBP, ARL6IP4, NDRG4, GPR107, PCBP4, ALDH1L2, MTR, SPAG16, PLCE1, SSH3, ACSS3, CORO6, ATP2B1, ZZEF1, INA, CKB, ZFYVE16, INCENP, SPAG5, SNRNP200, POLR1A, CSAD, KIF1B, PDE6B, KATNBL1, OPHN1, HOOK2, NCS1, HAPLN3, ANLN, KIAA0586, KLHL27, SGO1, HDAC11, CIMAP3, HNRNPUL1, AGAP3, DMTN, CAPRIN1, CCNO, GLI4, BCL9, MELTF, TTC39A, ESCO2, ZNF320, ANAPC1, EPS8L2, ANKHD1-EIF4EBP3, ZNF331, CENPI, NOTCH1, SPATA2L, CDC37, RABGAP1L, CHST10, NIPSNAP2, ZNF696, HNRNPM, ARHGEF12, MECP2, GOLGA8B, PLEKHG2, TNRC6A, METTL26, RIPOR1, CCNB1, ATP6V1H, CPSF1, CCDC14, SLC40A1, C12orf75, RASSF6, WASHC5, DDIT3, SIN3B, RAD9A, SEMA3B, PLEC, PBRM1, RAD54B, GEN1, NCOA3, CDH2, FADS2, CENPT, ZNF512B, CPNE3, BRWD1, KAZN, ABCA2, ARHGAP23, RAB6B, NUP133, SLIT2, DPH1, AURKA, TMEM259, CBX6, SLC27A6, AFG2B, KIF4A, PSMD14, SCYL2, APOE, CUEDC1, RFC4, ACAP3, RHOBTB1, PIGQ, IL1R1, SMIM14, TRAPPC14, NCOA6, TAOK2, ANKLE2, DTWD2, ACAD8, RAB26, BOC, PLEKHA2, WDR4, AHNAK, PTPRJ, STK17B, ZNF793, SUPT7L, ABCA10, ARHGAP11A, ZNF639, WNT5A, PGR, B4GALNT4, ACTR6, NINL, GADD45A, PRKX, CENPF, CNOT1, DENND1B, COX11, CROCC, IP6K3, ALPP, ADAMTS9, PUM2, MASTL, DHX8, CISD3, CKAP2L, SRCAP, NUP155, PLPPR2, MMP17, MAN1B1, CEP55, GPCPD1, NR2F1, FAAH, NOL3, GBE1, TRADD, ANXA4, UGDH, FSTL3, SYT10, SLC9A3, KLHL17, PHLDA1, TMEM128, DSP, SIRT3, CPAMD8, DRC9, MYO9A, EIF4A2, CDK5RAP2, MYO3B, ARRB2, GPR137, PTPRU, KAT6A, UBE4A, SNAP91, CEP162, LURAP1L, BUB1, SON, ZNF17, GPATCH2, RNF157, NPPC, SLC34A2, PPM1H, TMEM218, MGAT4B, ZNF692, NFIB, PACRG, ABCA3, TMEM59L, MAP3K10, DYNC2I2, PARPBP, FASTKD2, MYOF, FHIP1A, GATD1, FCHSD1, XPNPEP3, NAP1L4, PFKFB3, CTDSP2, MNMIP1, ZFTRAF1, RPL11, BMPR2, JMJD1C, FASN, USP21, NBAS, CRACR2B, CFAP44, TYW5, LMO7, NASP, MANEAL, TMEM80, KIF14, FGD4, KIDINS220, ZNF266, ARFGEF1, AHI1, TINF2, ZSCAN18, UTP20, KCTD6, RHOT2, PRR11, LRBA, POC1B, G2E3, HDHD2, LCOR, APC, DIAPH1, RREB1, MCAM, IL4R, ID3, THTPA, BCAM, PSME2, XBP1, DDX17, BCOR, BAIAP3, STARD13, RASSF9, THRAP3, PGS1, CPSF2, TSPAN12, SLC14A2, ZNF217, WDFY3, ARMC3, ASXL1, UBE4B, SRGAP1, ZSWIM8, SH3GLB2, NRIP1, GTSE1, SHANK3, BTNL9, IQGAP3, TMTC2, CAPRIN2, CIC, MTMR11, MISP, MGAT3, PPP1R12C, LAMC1, MTHFD1, CNOT6, PXDC1, ARHGAP33, CDH24, SBF2, CHD9, NAGK, EMSY, HSPG2, RPL22, ZC3H4, FOXJ1, PDCD4, GNL3L, SIK3, MYC, ETV7, AGL, FNBP4, DCDC2, CREBZF, ZNF821, DEF8, ANKDD1A, FAM76A, STRN, HSF4, PPP1R2, GBA2, FBN2, REV1, SLC26A1, ETV6, SMG1, EEF1D, ADGRB2, MLXIPL, PLXNA3, FHIP1B, RHPN1, PPM1M, CKAP2, FRYL, MYCBP2, RAD51AP1, CUTC, CGREF1, EFNA3, ARID2, BCAT1, RERE, CYBC1, VPS13A, FANCI, CCDC170, SETX, PHF20L1, ZUP1, GSAP, PTBP3, ZNF75A, TET1, MDN1, LYSMD4, DMXL1, SORL1, OXLD1, ZC3H13, PSME4, ARGLU1, SAT2, GFUS, STIL, HSPA1B, P2RY2, WWC2, SNRPA1, GOLGA8A, LATS2, ENOSF1, ZNF251, CLOCK, NOP56, RSPH4A, THBS1, IMPACT, DGCR8, TMEM44, SWAP70, ADCK5, KIF26B, CFD, TMEM267, ZDHHC17, MAP4, CCDC66, PRDM6, ZCCHC10, GDI1, AARS1, PPIF, STON2, ESF1, SPIRE2, ARFGAP3, RHEX, SRSF5, ARL4D, SKIC2, HOXD8, GANAB, PGPEP1, CHRNE, PLXNB1, TNFAIP2, CXCL16, MAZ, TMEM98, NUSAP1, MUC1, DOCK8, CACUL1, DEPTOR, CPT1A, CFAP119, B4GALNT1, LRRC45, ZNF789, NAPRT, TUBGCP5, FLII, CCS, TMEM131, TNS3, ADGRL2, BAZ2A, ENO3, CALCRL, PGGHG, ANKRD34B, MED24, EIF4G1, PLCG1, PIGN, FOLH1, LMBR1L, TTC14, BPTF, HIP1R, UTRN, GPR157, FHL2, YLPM1, HAUS5, SFXN3, CKAP5, PIEZO1, LRRC27, MCIDAS, NAA25, CTSF, SLC22A17, DTX3, HDAC5, NPFFR1, ZNF7, SFPQ, SLC25A33, GAS2L3, BICDL2, CCNL1, TNKS, TNNT1, KLHL24, ART5, CLASRP, IGFN1, NUP188, LRRC56, TMEM245, ST6GALNAC6, PDZD2, NCAPD2, HMGA1, MIB2, THBS3, TAGLN, LIN9, FNDC5, FSTL1, ARHGAP29, RND2, FREM2, F12, PCOLCE, RAPGEFL1, CDC25C, CLK2, MSI2, IFITM1, NCAPH, THRA, TNC, SOX4, MARF1, PUS7L, ANKZF1, MBD1, PANK3, RBM39, PKD1, TEKT2, ZNF468, ALDH3B1, RAB3IL1, TRRAP, POMK, CAMK2B, ZNF135, ENKUR, PRDM2, TECPR2, ERMARD, RCN2, UBXN11, ATAD5, VCAN, RUSF1, HELZ, GCN1, PNRC1, MKI67, INSIG1, EPS8L1, CA12, HOMER2, COL1A1, CLDN7, DOP1B, POLR2D, ATAT1, TPX2, DYNC1H1, GOLT1B, FBXL3, TTC12, ATP6V0A2, CAPZA2, TPR, EIF4G3, KIF11, CHST2, LMLN, VPS13B, QDPR, DOCK7, VWA3A, ORMDL1, MTREX, SRRM2, PITPNM1, FRK, MAP7, NCAPG, MYBL2, FYB2, MYO9B, FBXL16, MAMDC4, DSN1, RABL2A, SETD5, MAST2, PLD3, PLTP, LRRC23, FBN3, METTL24, TM2D2, YJU2B, NUP214, RC3H1, KDELR3, LSS, NECTIN3, SLC8B1, NDC80, EGFL7, SLC25A38, RNF213, U2SURP, FGFR3, NPDC1, NAF1, SLC6A8, LRRIQ1, MACF1, MEGF9, SLC4A7, RILPL2, CAPS, FUBP1, STK25, CDK10, LENG8, SLC2A4RG, GLT8D1, TTYH3, BTG3, PGAP2, ABCC1, WDR90, PKD2L2, RRM2, NSD1, HCFC1, SNRNP70, ZNF415, AGO2, PDE7A, TFB2M, SOD3, PCSK6, BMF, STK36, SMYD5, ATP11C, ERC1, NRG4, MAPK15, CELF4, CERT1, FNDC8, EMP1, MSRB3, MDC1, DPP8, FAM81A, GNAT2, SF3B4, CPNE1, SPTBN2, MTURN, LRPPRC, PCMTD2, INTS7, KPNA2, ARID5B, SPTAN1, GTF3C1, AFMID, DOK7, KHDC4, RPSA, KIF23, CEBPG, CLIP4, CARD10, HMMR, NXNL2, ZNF567, KIF15, FZD6, VGLL4, FLNB, MDK, SLC7A2, FNDC4, KNL1, WDR1, ZNF875, TLN1, TCTN2, ATG16L2, TBL1XR1, XRN1, PLXND1, OSMR, BHLHA15, ZBBX, LNX1, NDUFA9, RHEB, ACAT2, SNTB2, PPP6R3, ZDHHC6, TRMU, ALMS1, CYP1A1, PARP6, CEP20, AFF4, KDM3B, LOC728392, ATP1A1, CHD3, POLR3A, HNRNPK, KIRREL2, PNISR, RAD52, HINT1, DLGAP5, RETREG1, ABCA7, CLTC, RGL3, INPPL1, LAMA5, TXNRD2, RFNG, SNAP25, MAD2L1, DPP7, LDB1, BCS1L, CCDC110, ZNF780A, CSNK1G1, NAA15, NRCAM, XPO4, BCORL1, SGSM2, HMBOX1, CDV3, USP4, TJP2, FAT1, FBXO44, ENDOD1, NLGN2, DUS4L, PTMS, LLGL1, CPE, ENO1, AGR2, GALT, ZBTB24, CCDC150, GREB1, ZNF397, ITGA7, HDAC7, FANCD2, SEC24B, SKA3, PRLR, ERBIN, ADCY7, RALGDS, SEMA4G, SUCO, FSCN1, AKAP14, AADAT, CCDC146, NCOA2, EPB41L4A, CEP170, TRIM47, DCAF8, MED13, HCN3, SUPT6H, ITGAV, RNPC3, SGPP2, RESF1, ALG12, ZFP90, SMC4, TPP1, COPS3, UBR5, PTGER3, JUP, OSGEP, TRIP12, CFAP276, GAD1, PHYKPL, TTC21B, SLC7A11, UGGT1, SCD, CCNB2, SMIM8, NAV2, FADS3, TUBGCP6, BAG3, IGF2R, SLC9D1, IL11RA, THSD4, SALL1, FAM156A, GRIPAP1, NEK6, ZNF711, SRSF12, RASGEF1B, ANKRD46, GABBR1, SLC67A1, IQGAP2, WDR17, TCIRG1, AMT, BBS5, PLEKHA1, CDH12, IFT57, UNC79, PARD3, SYT13, CLCN2, SP1, TAF5L, TMEM231, DHCR24, SLC47A1, ICAM2, F3, ZNF343, KICS2, SIAH2, XYLT2, RABL3, STARD4, FOXM1, CDCA2, LAMP2, ASAH1, CRYZL1, POLM, MANEA, PABIR2, TRIM2, RAB15, SRSF7, MYO10, MBNL1, ZNF276, CCDC126, CDC27, ALKBH2, DCUN1D5, TMEM175, EPHX2, TBC1D16, ICE1, NOP58, WDR83, JAG2, TULP4, CAPSL, ZFYVE28, MYO1D, CIT, ACLY, DRC10, KDM2A, FBXO45, PHC3, SPG11, ANKRD17, STAT2, DVL2, CDC20B, PFDN5, FCGRT, KDM5A, PHC1, CTSH, GNS, MYO15B, IP6K2, NUDT18, EPHA5, TET3, RGS11, NF1, PBX1, IQGAP1, KCNK6, MATCAP1, PMEPA1, GLIS2, ZNF827, CABIN1, DENND4C, CHD8, RASAL1, D2HGDH, CHD4, NFIA, FAT4, TPM1, HMGCS1, CDK1, ZGPAT, ZNF652, WNT7A, TMEM64, KIF20B, ABL1, RBBP8, MKS1, KCNE3, CIB2, NSMF, AMDHD2, SLC16A3, KIFC2, FOSL2, SETD2, ECT2, GPR135, RPL3, RNF144B, DRC12, SIPA1L2, SLC2A10, MECOM, MAN2A2, DPY19L2, DGKE, MPP3, ALG2, R3HDM1, MELK, QSOX2, ANXA1, MLPH, MOB2, SLC16A14, SPRY1, PUM1, GRAMD1C, OSBPL11, MON2, CSE1L, ESRP1, RARB, TYRP1, RCC2, TP53BP1, SPPL2B, TSPAN31, RAD21, CRIP2, ZNF496, PHACTR4, PIDD1, MGAT1, ACADVL, FRAS1, HNRNPH1, AP1S2, PGAP3, OSBPL10, DDX55, ANGEL1, ARID1B, STOX2, RPL31, CARF, AKAP13, TFCP2L1, ZWILCH, CCDC24, RING1, PMAIP1, COL1A2, YAP1, FAM149A, CBLB, RANBP2, FAM120A, EZH2, MTHFSD, ZGRF1, USP24, NUAK2, CCDC74B, MLF1, ZACN, ALS2CL, SLC16A5, NCOR2, EWSR1, THUMPD3, TTC28, TYK2, SREBF1, GNPNAT1, MORC4, THNSL2, SF3B3, SNRNP40, MBD6, LPIN2, AGRN, PSPH, HOXB7, CEP350, PRRC2A, RACGAP1, MCM8, CCDC6, DNA2, MCOLN3, SMC1A
Column: pone.0068907.s008.xls-Source1-gene_short_name

Genes (1567): FBXL17, ZNF343, BUB1, RAPGEFL1, TBC1D16, GRIP1, PARP4, RASAL1, ATP1A1, FBLN2, EIF4G1, PPP6R3, USP24, PARP6, MECP2, DXO, DCAF8, ACLY, SFXN3, PLXNB1, FNDC8, MYOF, ARL6IP4, ZNF681, CEP83, TIPIN, HMGCR, MYO9B, EXOC7, NUDT18, ADGRL2, ALDH1L2, TNXB, MTHFD1L, PARD3, TINF2, RABL3, CFAP119, TMEM245, TMEM80, OGFR, ZNF384, USP19, CAPRIN1, HOMER2, DIP2B, ITGB8, BLOC1S6, NUP214, SLC26A6, TICRR, CFAP44, SCYL2, ETV6, IP6K3, BAIAP3, POLR2D, CDH12, RALGDS, SOD3, OSBPL10, NPPC, B3GALNT1, TTC28, ACACA, CDK5RAP2, LIMK2, GABBR1, HSPG2, ATAT1, ZNF577, FAM47E, MAL, SORBS3, BCOR, TYW5, BCL9L, EIF2AK3, PSME2, NOP9, SLC39A13, ZNF7, SNX14, GEN1, DHRS3, P2RY2, MAT2A, THBS1, TNRC6B, CDV3, PTPN14, SLC7A1, MTMR11, TRIM7, GFUS, ESYT1, TMEM131, CUEDC1, LRATD2, NUSAP1, PLEKHG2, SEMA3F, PAQR6, PRRC2C, NEURL4, CCNG2, CHRNE, PCMTD2, RASSF9, PGPEP1, NECTIN3, MBTD1, GPR153, COL1A2, CREBZF, ZNF780A, CPM, GATM, MYO9A, CLOCK, ICAM2, SLC12A9, TMEM267, NEXMIF, CHPF, NEK2, ZNF460, SYT13, SIRT3, UGDH, PIGN, DYNC2LI1, PTMS, ZBBX, CORO6, NUP133, TTC12, UTRN, NCS1, STK36, FNDC4, SIPA1L3, NOP58, SEMA3B, ARID3A, USP4, H2AZ2, HMMR, FAM177A1, LCOR, RAD9A, SNRNP70, MYH9, GAREM2, ATP8B2, ZNF789, MASTL, D2HGDH, EPHA5, CFAP45, SUCO, PNISR, MSRB3, TCIRG1, ZNRD2, CTDSP2, RAB3IL1, SMC4, DOCK8, CCDC126, GOLGA8A, TCF4, CENPE, HMBOX1, CLASRP, FAM219B, NSD1, DENND1B, ANKRD17, CHST10, NUP107, DYNC1H1, HERC2, ALG2, XYLT2, NAA25, ANAPC1, YJU2B, KMT2A, LMNTD2, RAP1GAP, GATD1, RBM39, ANO1, RIMKLB, ECEL1, PRKD3, VWA3A, GPR135, SMARCC1, PCBP4, PDE6B, CENPT, PIGQ, CARF, NSMF, ZNF141, LMBR1L, VAMP4, FAM193B, MAPK11, ZNF419, MAPK15, PGS1, CTSF, PAXBP1, SKA3, MTHFD1, TRIP12, CBX7, EML4, LURAP1L, SRSF7, RC3H1, ARID1A, HLA-B, TRRAP, SLC35E2B, FREM2, BMPR2, GBA2, GSAP, QTRT1, NETO2, SLC16A9, SRGAP1, PLPPR2, FLII, PRRC2A, RPL22, SLC6A6, RC3H2, PTRH1, CCL28, OGA, SLC40A1, UBE2H, MKI67, FBXW8, IFT80, IRF5, MGA, MTR, CIP2A, KIF11, SLC14A2, FBXO44, HOOK3, SREBF1, PGAP4, ZNF185, AADAT, CUTC, CAPS, CISD3, NSG1, MYCN, ZNF793, ORMDL1, GRIPAP1, LGR5, CKAP5, TAOK2, LOC728392, MKS1, COPS3, MEGF9, CHD3, CNOT1, KDM3B, AKAP9, RREB1, MATCAP1, FCGRT, VPS13C, HDAC7, IP6K2, ZDHHC6, LRBA, DDX17, KIF13B, DDR1, EFEMP1, DRC1, TNS3, RHPN1, TRAIP, PPP1R9A, HNRNPUL1, BOC, SSH3, CEP192, GPATCH2, CKAP2L, SPTBN2, MORC4, PACSIN1, PXK, FGD4, FYB2, GLIS2, ZWILCH, PYCR1, TYRP1, IFT57, SOX17, DVL2, PFDN5, SHANK3, RNF146, RERE, SNRPF, RNF213, HELZ, MYO15B, TYK2, ADAMTS9, WNK1, PPP1R12C, SATB1, INTS7, WWC2, PTPRK, BCS1L, NPDC1, DNM1, BAZ2A, CAPSL, MAP7, INSIG1, SNTB2, IQGAP1, NUP188, DEPTOR, JMJD7-PLA2G4B, RHEX, CEP162, ZNF17, C1orf21, ZNF28, CAPZA2, TRADD, FBLN7, CUL4B, CDC37, SEC24A, MAN2A2, YLPM1, ACAT2, FASN, PFKFB3, MEOX1, CREBBP, ANXA4, GTF3C1, POC1B, MBD1, FNDC5, RELL2, USP21, CERT1, LMBRD2, FAT4, MARF1, NFATC4, CBFA2T3, KIRREL2, ANXA1, ABLIM1, KIF14, PLCE1, TGFA, MAMDC4, SLC30A1, AGAP3, MAN1B1, NEIL1, CCDC125, CAMSAP3, HUWE1, INCENP, POMK, STK25, MECOM, PAPLN, FASTKD3, MISO1, NAA16, PIP5KL1, LRRIQ1, INO80B, F3, MED1, BMF, NUP155, TEX9, ARHGAP11A, JUP, TUBGCP5, HSF4, RESF1, PIEZO1, ETV1, ASXL2, AFG2A, ANKDD1A, CCNB2, LETMD1, SLC9D1, WNT5A, NUP160, INPPL1, OTUD6B, NEMP1, SUPT7L, LY6E, IMMP2L, SBF2, PRLR, INA, SRSF3, SLC2A10, GCN1, ANK3, TSPAN12, PLXNA3, CPNE3, RBM10, CALCRL, SLC9A3, FXYD3, STARD13, PXDN, DMPK, JAG1, ATAD5, UFD1, R3HDM1, FN1, ATP2C2, DTX3, ABCA2, SH3BP5, HDAC9, ATP6V0A2, KCTD17, SCAMP5, H2BC11, EEF1D, ABCA10, OSGEP, MAPK12, NME4, TAOK1, FBN2, FBXL16, QDPR, SLC37A4, CCDC110, AGL, IQUB, CKB, CYBRD1, IQGAP2, PTPRJ, PHC1, ANKRD46, AARS1, NBAS, PAK1IP1, TMSB4X, GLB1L2, RABGAP1L, ZNF652, COL12A1, BRWD1, PRR5L, PITPNM1, CEP20, COBL, WASHC4, MYC, CRIP2, SCD, NPHP1, AFF1, MTHFSD, HAUS5, HOXD8, RPL3, SOX4, SF3B3, UTP20, CLTC, PUM2, BRIP1, HECTD1, TRMU, CHD9, HDAC11, RGL2, PLD3, GALT, MLF1, LRRC23, RANBP2, GIGYF1, CPE, SRRM2, ETV7, PI4KA, GRAMD1C, SNRNP40, FANCD2, UBE4B, MYO7A, DDX55, LRRC27, ZNF517, MDN1, GPM6B, POLM, KPNA2, KDM5A, NDC80, MTURN, RASGEF1B, SLC27A6, HINT1, ALPP, FAM149A, CLIP4, PSME4, LATS2, PGR, UGGT1, ID3, MYO10, MOB2, LLGL1, CPNE1, MYL9, LPAR1, RHOBTB1, SPATA33, TMTC2, H2BC17, TPR, C12orf75, PACRG, ITSN2, CIMAP3, COL1A1, ACSS3, NUAK2, TMEM259, MBNL3, PAPOLA, QSOX2, GSKIP, SLC25A36, MTREX, GAD1, OPHN1, RSRP1, DPP7, MST1, SEMA4G, C14orf93, ZNF266, MYO3B, ARHGAP11B, TMEM128, CYB561, HMGCS1, ISYNA1, DCDC2, KDM5B, XRN1, SWAP70, TRIM47, P3H3, CCDC150, MSI2, B4GALNT3, LIN9, FAM76A, DARS2, MED24, U2SURP, SAT2, PTBP3, MMP25, ZNF10, TET3, FLNB, PRDM2, ZMIZ1, CYP1A1, TMEM218, SMC2, WDR1, IGFN1, EME2, DYNLT2B, CAMK2B, CBLB, GOLGA8B, SETD2, CEP55, CTU2, WASHC5, OPA1, HNRNPM, SREBF2, HEMK1, SCRN2, BUB1B, IARS1, HMGA1, CDH24, PSMD14, ENO3, TESMIN, FUBP1, PGAP3, TTC21B, TNNT1, SNAP25, PRC1, MGAT3, ZNF106, BIRC6, TAPBPL, ANKHD1-EIF4EBP3, XPO4, BTN3A1, RBBP7, AHCTF1, DIP2C, NASP, KCNQ1, WDR83, ZMYND8, RND2, CERS5, DMTN, TTC14, MON2, BTG3, LARGE2, CCDC146, PLEKHA2, DLGAP5, NPFFR1, MAZ, MED13, GNPNAT1, PRDM6, UBAP2L, FAM174C, RPSA, FAT1, RCN2, IL4R, TSPAN31, SIN3B, ECT2, MCOLN3, SPTAN1, PPP1R2, TNC, PAX8, JAK3, SEMA6A, KIF1B, JAG2, FBXO45, AGBL5, SH3GLB2, GPT, ZNF331, HEATR5A, ADAMTS15, SPATA20, UBE4A, DMXL1, ZNF696, HOOK2, ZNF639, PXN, KDELR3, ABCC1, ACIN1, RARB, RAD52, CDC20B, ATAD2, ANKLE2, TPX2, TANC2, CCDC74B, PDE7A, FBXL4, CDCA2, TMEM44, NFIA, GPRIN2, NBEAL2, C2CD2L, CRISPLD1, NCOA3, FMR1NB, MELK, CAMK2D, CSNK1G1, MYCBP2, SPTBN1, CRACR2B, PLEKHA1, SLC66A3, IMPACT, SLC16A5, KIT, IDI1, GDI1, SLC12A7, CNOT6, BCAS4, GSTM2, CABIN1, HCFC1, SNRPA1, CFD, FGF18, KLHL24, ZRANB2, MPP3, CSNK1E, KIF2C, CYBC1, ARHGEF25, EPHX2, PLTP, KAT6A, NR2F1, NAP1L4, TTYH3, FOSL2, EFHC1, WHRN, SALL2, SLC4A7, DIAPH3, NIPSNAP2, PDCD4, PURB, RNF157, DVL1, TULP4, ADGRB2, HIP1R, MYO1D, FRYL, ENO1, PSMD4, MYH10, RAB6B, MXD3, TMEM39A, ARL4D, GNAT2, B4GALNT1, ARHGAP33, CDKL2, RPS16, LHX4, GAS2L3, ASPM, LPIN3, FSCN1, AMT, VCAN, BTNL9, LUC7L, CCDC170, TRPS1, PRR11, SIK3, NFIB, CLCN2, MAPK8IP3, IFITM1, HDHD2, ASAP3, TJP2, MMS22L, RBP1, EPS8L2, PPAN, KIAA1217, PXDC1, ARHGEF3, DPP8, CCNL1, NPNT, AR, TTF2, CHN2, NOL3, FLOT2, CFAP276, TNKS, NAPRT, DPY19L2, FADS3, TSPOAP1, DEF8, PLCG1, CGREF1, COL7A1, DTWD2, ATP11C, WDR4, PRODH, DRC12, TCEA3, TEKT2, VGLL4, TPM1, SPIRE2, RHOT2, SETBP1, ESCO2, GBE1, TFCP2L1, NXNL2, ESRP1, PPIF, ZNF254, FAM53B, SLC9A7, ZNF181, KNL1, PKD1, G2E3, CRYZL1, LPP, GOLT1B, DHCR24, MINK1, SLC16A3, ZGPAT, ADCY7, BICDL2, PEDS1, TACC3, TTK, ZNF12, SETX, CEBPG, ARID5B, RETREG1, ZFYVE16, IPO13, AURKA, CEP170, SLC47A1, RAB11FIP4, ZNF468, KICS2, MCCD1, LDLR, ACADVL, MDK, EP300, PCOLCE, KIF20B, ATG7, THRA, CIC, NQO2, MBD6, CCDC24, PABPC1L, ANLN, KIF23, USP14, IGF2BP2, GLI4, ABHD11, AGO2, GULP1, RFNG, STAT2, GLT8D1, FNBP4, CCDC14, ZMYM3, CPT1A, ABCC4, ART5, NOXA1, SMG1, EIF4G3, ARMC3, FLNA, CDC27, AMDHD2, PHC3, SALL1, WNT7A, ACAP3, VAV2, TRIM2, SFT2D2, PRKAR2B, CACNB3, MUC1, MGAT4B, SPIN3, BBS5, NAT9, GADD45A, ARHGEF12, UNC93A, USP36, ALKBH2, PUS7L, WNK2, FAM156A, GUSB, ZNF155, NUP98, SMARCC2, ZNF415, TEPSIN, ARL6, RPL41, TM2D2, PLEKHG4, SPEF2, LENG9, ZNF26, CSE1L, LAMP2, HYKK, ALMS1, KAZALD1, SPAG5, DDI2, DRC9, RNF144B, SPAG16, CELSR2, FHIP1B, CABLES1, ZZEF1, TUBGCP6, ARRB2, ABL1, SMC1A, SMIM14, ROBO1, HMGN3, TPM2, ANKRD34B, CARD10, FBN3, TMUB2, MALT1, SLC22A5, TFB2M, ASAH1, PIDD1, MGAT1, CLK3, SLC6A8, SLC7A2, SRCAP, EMSY, IL17RB, DCP2, SPSB3, CEP350, NUP205, CDK2AP2, EFNA3, AHI1, SP1, PHIP, GPR157, CLK2, CD302, MANEAL, ZNF607, JAK1, ZSCAN18, NAXD, HNRNPK, SPEN, ZFYVE27, RBBP8, RAD21, ATP2A1, ZGRF1, BCL9, SNAPC4, COL9A3, SLC22A17, ARID1B, MICAL1, NCAPD2, CHD4, HERC1, DYNC2I2, TMC4, NDUFA3, BAG3, ITGB3, TP53BP1, CD151, FBXL3, ST6GALNAC6, RRM2, DOCK7, REV1, ARFGAP3, PHYKPL, UBR5, HTT, YAP1, PATJ, CELF4, TMC6, IL11RA, OLFM1, SNRNP200, ALG12, STON2, PUM1, FOXJ1, GREB1, SRSF12, NAPEPLD, TTC39A, PHLDA1, CIT, ZC3HAV1, FRK, REST, ZNF875, RIPOR1, ZNF276, GLYATL3, ITGAV, EGFL7, TMEM231, PLEKHG5, OSBPL11, XPNPEP3, CHD8, SNAP91, ATPSCKMT, CPD, USP9X, DHX8, CPSF2, RAB15, RAD54B, PRIMA1, SLC7A11, HSPA1B, AFF4, ADGRG1, CCDC85C, LAMA5, HCN3, ZNF397, DKK3, UBR3, ARHGAP29, MNMIP1, VPS13B, ICE1, MCAM, GLG1, TMEM98, PNRC1, LRRC56, IGFLR1, CASP10, ZFTRAF1, IFITM3, ZDHHC8, PKD2L2, GNB3, DKKL1, STK17B, DOK7, RGL3, CELSR1, GPSM2, SYT10, ATG16L2, DNAJC13, MTCL2, FHL2, POLR3A, SPG11, NCAPG, SCUBE2, WDR90, SIAH2, ENKUR, FHIP1A, NUP153, ZNF821, ENDOD1, FZD6, CLDN7, IL1R1, PBRM1, GANAB, TET1, SPPL2B, RUSF1, MCIDAS, LDB1, VPS13A, RAB26, SKIL, ABCB10, TUBA1A, PNPLA3, ZNF512B, MACF1, PCED1A, FBXL15, HOXB7, APC, YME1L1, CENPI, PARP3, CA5B, LAMC1, SCMH1, RILPL2, MELTF, ZNF578, KATNBL1, NF1, AFMID, ZSWIM8, EWSR1, ABCA3, WDR73, WDR17, KDM2A, ZNF251, ZBTB24, MLPH, ABCB9, FRMD4B, RBM33, SLC6A20, DIAPH1, DSP, KIF15, FBXO30, THRAP3, KIFC1, PCSK6, KAZN, SYTL1, TAGLN, RPL17, ACAD8, CACUL1, GPR137, PILRB, SLC25A38, SEC16A, ATP2B1, MAGEA10, NOL4L, LSS, PTPRU, SMIM8, WDFY3, FAM120A, PGGHG, RSPH4A, ATP6V1H, LMLN, ZC3H4, ULK3, SH3YL1, ASXL1, MCM8, REEP2, SIPA1L2, CDKN1C, PARPBP, MAP3K10, CCNL2, LMNB1, TMEM59L, FASTKD2, HNRNPH1, NFRKB, PLXND1, POLR1A, VRK1, PLK2, TAF5L, BPTF, FAAH, PTGER3, KHDC4, DRC10, ID4, DNA2, IGF2R, TCTN2, MBNL1, AGR2, ALKBH6, DGKE, SRSF5, MAPT, MAD2L1, COX11, EZH2, BHLHA15, INTS2, AHNAK, CCNB1, SLC45A4, TMEM64, NCAPH, CTXN1, ALS2CL, PNPLA8, ALDH3B1, ST8SIA4, CFAP73, H2AZ1, ANGEL1, ARFGEF1, EFHD1, NAV2, SORL1, AFG2B, NAGK, SLC26A1, CFAP91, CDC25C, PGAP2, ZMIZ2, RAD51AP1, ADCK5, KCNK6, DDIT3, PANK3, PHF20L1, ZDHHC17, STARD4, PSPH, MFAP3L, ZNF320, CLIP2, NLGN2, N4BP2L2, BCORL1, ULK1, NDUFA9, SYNRG, GNL3L, ZNF217, MED13L, UBXN11, PDZD2, TRAPPC14, TLE2, AMD1, FOXM1, STOX2, ZNF423, ZNF567, ESPN, KIFC2, NEK6, PMAIP1, CIB2, CAPRIN2, RGS11, THSD4, MISP, FGFR1, KIAA0586, LYSMD4, SERPINF1, LMO7, ARHGAP23, SLC16A14, GPR107, MYRF, B4GALNT4, RACGAP1, GSDMB, TOP1MT, KCNE3, ANKZF1, SYNGR1, MMP17, ZUP1, ESF1, FGFR3, CBS, TCF7, ZFYVE28, BCAT1, FSTL1, FCSK, NDRG4, TRPT1, SLC25A33, ABCA7, CSNK1G2, NOP56, NDUFA11, TPP1, RPL31, CXCL16, ARFGEF2, RBM47, ARRB1, MLXIPL, RPRD2, ZNF496, THBS3, SEC24B, SLIT2, STIL, RBM5, PLEKHG1, METTL24, PPM1H, ARGLU1, FSTL3, SLC34A2, CRLF1, NCAPD3, LRRTM4, EPB41L4A, RFC3, DLGAP1, DGCR8, SYNGAP1, CDK10, STAG1, EIF4A2, PABIR2, ENOSF1, CDH2, PRKX, NINL, IQGAP3, PMEPA1, BCAM, FGD1, ZACN, DCUN1D5, HDAC10, ERBIN, EPS8L1, GNS, RING1, DPH1, MED25, CENPF, TLN1, EFEMP2, TCERG1, LNX1, GTSE1, LPIN2, TXNRD2, GFI1, LRPPRC, CKAP2, CPSF1, EMP1, METTL26, SGSM2, PPP2R2C, ZNF692, ITGA7, KIF4A, NCOA6, ASNS, NRG4, KIDINS220, ERC1, F12, ZNF552, SLC2A4RG, HTRA3, NRIP1, ACTR6, ZNF33B, FAM81A, TBL1XR1, BRCA2, SLC25A32, PIGX, RHEB, SASH1, THTPA, RASSF6, BCLAF1, CCDC66, UHRF2, PLEKHB1, RPL11, CA12, SON, PHACTR4, LYPD6B, RABL2A, SGPP2, ZNF57, BICDL1, TMEM175, AP1S2, ASH1L, NCOA2, ZCCHC10, PPIP5K2, ZNF827, CTSH, SMYD5, MYH14, FOLH1, ERMARD, RAB27B, RNPC3, MZF1, AKAP14, SPRY1, SPEG, MAP4, TNRC6A, SLC67A1, NIPBL, PLEC, PHTF2, LENG8, AGRN, PRICKLE1, SGO1, OXLD1, CNBP, LTBP4, KLHL17, PPM1M, AHRR, CCDC6, SPATA2L, HAPLN3, WDR27, DUS4L, NCOR2, MAST2, NCALD, RPSA2, CHST2, ZNF83, JMJD1C, OSMR, APOE, SLC25A27, SKIC2, RCC2, MIB2, THNSL2, AKAP13, MANEA, CDK5RAP3, KCTD6, UNC79, THUMPD3, CDK1, ATL2, CHD2, COA7, NRBP2, FANCI, CCNO, NRCAM, RFC4, ZNF135, SFPQ, CPAMD8, ZFP90, CSAD, CCS, NOTCH1, FKBP10, SIRAL2, TNFAIP2, MDC1, SF3B4, FRAS1, LLGL2, GLRB, FCHSD1, AMOTL2, XBP1, PDGFA, PAN2, CROCC, STRN, NAA15, PBX1, FADS2, ZC3H13, KLHL27, SETD5, ARID2, FICD, ZNF711, TECPR2, TSPAN13, SUPT6H, FMNL1, PCM1, LRRC45, DSN1, CBX6, KIF26B, PCDH9, PNKP, DENND4C, HDAC5, NAF1, ZNF75A, GPCPD1, R3HDM2, DOP1B, POLR2A, SLC7A5, SLC8B1, LUC7L3, EGFR, MYBL2
Column: pone.0068907.s008.xls-Source1-gene_short_first; pone.0068907.s006.xlsx-Sheet1-Unnamed_1

Paper: PMC3712916 (part 2 of 3)
